Paper: PMC10244738
Gene lists read by software from the paper's tables and supplementary files (Rummagene). Names were converted to human gene symbols, whatever the organism studied; row order is not kept.

Column: fendo-14-1182636.pdf-3-Primers
Genes (9): CHRM1 NOS3 HRH1 CHRM2 ACTB CHRM5 CHRM4 CHRM3 HRH2
